Gene lists read by software from the paper's tables and supplementary files (Rummagene). Names were converted to human gene symbols, whatever the organism studied; row order is not kept.

Genes (6): SLC10A1 HMOX1 GAPDH ABCB11 NQO1 ABCC4
Column: ECAM2018-4130307.nxml--Unnamed_0
Caption: was performed as previously described [8]. Primers applied in this study are listed in **Table 1**  Primer sequencesHO-1NQO1GCLcGAPDHNTCPBSEPMRP4OATP1

Paper: PMC6207887
